Paper: PMC7127926
Gene lists read by software from the paper's tables and supplementary files (Rummagene). Names were converted to human gene symbols, whatever the organism studied; row order is not kept.

Column: mv-v26-246.nxml--Biomarkers
Caption: endothelial growth factor receptor 2 (sVEGR-2), epidermal growth factor (EGF), and angiopoietin 2 (ANG-2). (**Table 2**)  Changes in serum concentrations (pg/ml) of inflammatory and angiogenic cytokines after intravitreal ranibizumab in diabetic macular edemaIL-1βIL-1raIL-2IL-4IL-5IL-6IL-7IL-8IL-9IL-10IL-12IL-13IL-15IL-17EotaxinFGFbG-CSFGM-CSFIFNγIP-10MCP-1MIP-1αMIP-1βPDGFBRANTESTNF-αVEGFEPOSVEGFR-1SVEGFR-2EGFANG-2
Genes (20): CCL2, CCL5, CXCL10, EGF, EPO, IFNA1, IL10, IL13, IL15, IL17A, IL1B, IL1RN, IL2, IL4, IL5, IL6, IL7, IL9, PDGFB, VEGFA
